Source: Rummagene, which extracts columns of genes from supplementary tables. Genes are given as human symbols even where the study used another organism, and not in the table's order.

Genes (49): ACTR8 CALCRL CBX1 CCR1 CFAP100 CHST13 DAAM1 DSC2 EFCAB5 EXT1 GLCCI1 H6PD IFITM3 IQCB1 LSM12 MAIP1 MBLAC2 METTL21A MPZL1 MRI1 MRPL41 MTERF2 NDST3 NDUFA3 NOG NUP88 ORAI3 PIGW PRPS1 RPS19BP1 RPS3A RPS5 SLC35E3 SLC6A19 SLITRK4 SMYD4 SYTL2 TDP2 THOC6 TSPAN13 TXNL4A UBN2 WDR49 WDR77 ZCCHC4 ZNF468 ZNF616 ZNF639 ZNF862
Column: 41564_2022_1237_MOESM3_ESM.xlsx-Data_5b-ENSEMBL_ID
Caption: of infection (No-sepsis) by performing RNA sequencing (RNA-seq) on whole blood specimens (n = 22**1**)  Supplementary Data 1–18

Genes (50): ACTR8 CALCRL CBX1 CCR1 CFAP100 CHST13 DAAM1 DSC2 EFCAB5 EMG1 EXT1 GLCCI1 H6PD IFITM3 IQCB1 LSM12 MAIP1 MBLAC2 METTL21A MPZL1 MRI1 MRPL41 MTERF2 NDST3 NDUFA3 NOG NUP88 ORAI3 PIGW PRPS1 RPS19BP1 RPS3A RPS5 SLC35E3 SLC6A19 SLITRK4 SMYD4 SYTL2 TDP2 THOC6 TSPAN13 TXNL4A UBN2 WDR49 WDR77 ZCCHC4 ZNF468 ZNF616 ZNF639 ZNF862
Column: 41564_2022_1237_MOESM3_ESM.xlsx-Data_5b-Symbol
Caption: of infection (No-sepsis) by performing RNA sequencing (RNA-seq) on whole blood specimens (n = 22**1**)  Supplementary Data 1–18

Genes (98): ADAP1 ANXA3 ARAP1 ARID3A ATE1 ATP6V1A BIRC5 C2CD3 CAMTA2 CASP9 CD53 CHD3 CYB5B DCUN1D4 DDAH2 DKC1 DMXL2 DNAJA3 DOCK5 DYM FIG4 FRA10AC1 GALNT10 GAPVD1 GOLGA2 GPI GRAMD4 GYG1 HBA1 HBA2 HBB HRH2 IFITM3 IFNAR1 INTS1 INTS4 INTS6 IPO7 KDM3A KDM6B KIAA0930 KIF1B LRRK1 LTBP3 MBP MFN1 MOSPD2 MSI2 MTMR14 MYLK3 NAA10 NADSYN1 NEDD4 NFIX NOAZFP NUP107 NUP160 ORC6 P4HA2 PADI2 PAK1 PCLAF PDCD6 PFKFB2 PLAA PLEC PLTP PMM2 PPP1R12B PSMA4 RAB29 RAB5IF RIMOC1 RPA1 RPS27L S100A9 SHANK1 SLAIN1 SLC38A1 SLC44A1 SMARCA5 SOS1 STAT2 STAT3 STXBP2 SULT1A1 SULT1B1 SZT2 TANGO2 TBC1D8 TFEB TLK2 TLN2 TNPO1 UBE2G2 VPS35 WIPI2 ZNF672
Column: 41564_2022_1237_MOESM3_ESM.xlsx-Data_7b-ENSEMBL_ID; 41564_2022_1237_MOESM3_ESM.xlsx-Data_7b-Symbol
Caption: of infection (No-sepsis) by performing RNA sequencing (RNA-seq) on whole blood specimens (n = 22**1**)  Supplementary Data 1–18

Genes (73): ACER3 ANXA5 ASPRV1 BRCA2 C11orf68 CCM2L CCR7 CDK5RAP2 CFAP43 COL9A2 CORIN CRIM1 CXCR4 CYP19A1 DDX20 DLC1 ELMO1 F3 FCRL3 GCC1 GGT5 GJB7 GTF2A2 H2BC21 HAMP HBB HLA-C HNMT HP IFI27 IFITM1 IFT56 KCNJ16 KLHL14 KSR1 LACC1 LDLRAD4 MRGPRE MRPL30 NDUFB7 NECTIN1 NUP210L PHF1 PHYHIPL POP5 PSMB9 PTGER2 RETREG1 RPRD2 SEMA4D SHISA5 SHOX2 SLAMF7 SLC1A2 SLC3A2 SLC7A11 SOWAHC SPATS2L SPDYA SPRY1 STAP1 TCF7L2 TDRD6 TNFSF8 TNRC6C TPI1 TRIM38 TRIM5 TRIM69 TUFT1 USP18 VAMP1 ZMYND8
Column: 41564_2022_1237_MOESM3_ESM.xlsx-Data_13b-ENSEMBL_ID; 41564_2022_1237_MOESM3_ESM.xlsx-Data_13b-Gene_Name
Caption: of infection (No-sepsis) by performing RNA sequencing (RNA-seq) on whole blood specimens (n = 22**1**)  Supplementary Data 1–18

Genes (45): ABL1 ARFGEF1 ATOSA BORCS8 CACUL1 CALCOCO2 CASP8AP2 CD2AP CDR2 COP1 CREB5 DGKA DHX29 DOCK9 DYNC1H1 ERBIN GABARAPL1 GPX3 GRHPR JMJD6 LST1 MZT2A OTUB1 PSME3 RANBP1 RAPGEF6 RBM6 RBPJ RNPEP RPL7L1 SIPA1 SLC30A5 SREK1 STARD7 STXBP3 SUDS3 SUGP1 TAF2 TRIM69 TUBG1 ZC3H11A ZFX ZNF101 ZNF467 ZNF585B
Column: 41564_2022_1237_MOESM3_ESM.xlsx-Data_14b-ENSEMBL_ID; 41564_2022_1237_MOESM3_ESM.xlsx-Data_14b-Gene_Name
Caption: of infection (No-sepsis) by performing RNA sequencing (RNA-seq) on whole blood specimens (n = 22**1**)  Supplementary Data 1–18

Paper: PMC9613463
